Gene lists read by software from the paper's tables and supplementary files (Rummagene). Names were converted to human gene symbols, whatever the organism studied; row order is not kept.

Genes (48): CBX5, MSH2, LRWD1, MSH6, NAA16, CYP17A1, MADD, GPATCH4, KASH5, INTS13, HCFC1, CAND2, RCOR3, RFC2, MRE11, FER, RAD50, RAD21, POLE3, GP6, ZNF280C, KDM1A, PWWP2A, RCOR1, EHMT1, ACTBL2, PDS5A, SAMD1, CTBP2, USP38, ZMYM3, HELLS, RFC1, GTF3C5, CHD1L, RFC4, SUPT16H, ZNF638, LMNB1, CBX3, WDR5, RLF, ADNP, MDN1, CBX1, SIN3A, ABCA6, BAZ2A
Column: 12915_2015_128_MOESM9_ESM.xlsx-Sheet1-Unnamed_1

Paper: PMC4381397
